Paper: PMC3018462
Source: Rummagene, which extracts columns of genes from supplementary tables. Genes are given as human symbols even where the study used another organism, and not in the table's order.

Column: 1471-2407-10-687-S5.XLSX-Your_Results-Gene_Name
Caption: experiment, following filtering (Flags, 1.3-fold and t-test), 1660 genes were identified as altered following **5**  Additional file 5Table displaying the 45 SAS pairs that were identified from the sensitive experiment following detection filtering. Displayed is gene name, Unigene ID, Entrez gene ID and gene description  Click here for file
Genes (31): SNX6, PPAT, PPP2CA, TUG1, RBPMS, XPO7, PRKRA, HADHA, CNOT1, TAF1, ANKRD10, SOCS6, FAM177A1, USP3, BIRC6, USP12, ENAH, NT5C3A, SCAF11, FDX1, TBL1XR1, SOX12, PDS5A, SRP14, IGF2BP2, SRSF1, KMT2E, TCF12, PPP2R5E, SDHD, PPP6R2

Column: 1471-2407-10-687-S2.XLS-Sheet1-5-FU_Primer_Sequences
Caption: STAT-60 (Tel-Test, Inc.) according to the manufacturer's instructions. Reverse transcription was carried out using **2**  Additional file 2Quantitative RT-PCR primer sequences for Colorectal DSA microarray validation  Click here for file
Genes (14): FGF1, BEST1, LAMP3, KITLG, PPP2CA, PRKACB, ISG15, NPM3, TP53INP1, MRPS31, ABCC3, FKBP5, ARHGAP18, OXNAD1

Column: 1471-2407-10-687-S2.XLS-Sheet1-SN38_Primer_Sequences
Genes (15): OASL, DHFR, IFIT2, SNX5, ISG15, GTF2IRD2, ARHGAP11A, KIAA2013, SATB1, IRF9, DLGAP5, OAS1, STAT1, IFITM1, IFI27
